Source: Rummagene, which extracts columns of genes from supplementary tables. Genes are given as human symbols even where the study used another organism, and not in the table's order.

Genes (9): ALX4, APC, CDKN2A, MGMT, MLH1, NDRG4, SDC2, TFPI2, VIM
Column: 13148_2022_Article_1273.nxml--Gene

Paper: PMC9047347
